Gene lists read by software from the paper's tables and supplementary files (Rummagene). Names were converted to human gene symbols, whatever the organism studied; row order is not kept.

Genes (15): RBFOX2 CELF5 NOVA2 CELF4 CELF2 TIAL1 NOVA1 RBFOX1 MBNL1 CELF6 KHDRBS3 PTBP2 TIA1 ELAVL2 CELF1
Column: v1.xml-Table_2-Name

Paper: PMC2958924
